Paper: PMC9171821
Gene lists read by software from the paper's tables and supplementary files (Rummagene). Names were converted to human gene symbols, whatever the organism studied; row order is not kept.

Column: Table_2.xlsx-Prot_FJ_vs_NJ-Gene_Symbol
Caption: Click here for additional data file
Genes (55): ABI3BP, ACTB, ADGRG6, APCS, APOA2, ATRN, AZGP1, B3GNT2, C1QB, C1QC, C4BPA, CD163, CFHR3, CFHR5, CNDP1, COL6A1, CPN2, CTBS, EFEMP1, F10, F9, FBLN1, FTL, GAPDH, GP1BA, GPLD1, HSPA5, HSPG2, IGF1, IGF2, IGFALS, IGFBP7, IL1RAP, ITIH3, JCHAIN, KLKB1, LCAT, LCP1, LDHB, MAN2A1, MCAM, MINPP1, PKHD1L1, PRCP, PROC, PROS1, PROZ, PTPRJ, PVR, SERPINA10, SERPINA3, SERPINA4, SOD3, TGFBI, TIE1

Column: Table_2.xlsx-Prot_SJ_vs_NJ-Gene_Symbol
Caption: Click here for additional data file
Genes (76): A2M, ADA2, ADAMTSL4, ADGRF5, AGT, AHSG, ALDOA, ANG, ANPEP, APOA2, APOB, APOF, APOH, BST1, BTD, C1QA, C1RL, C2, C6, C7, C8G, CALR, CD14, CD163, CD44, CHL1, CLEC3B, CNDP1, COL6A3, CPN2, DAG1, F10, F13A1, F13B, F2, FETUB, GAPDH, GGH, GP1BA, GPX3, GSN, H6PD, HSPA5, ICAM1, IGF2, IGFALS, IGFBP3, ITGB1, ITIH1, LCAT, LCP1, LDHB, LGALS3BP, MAN2A1, MCAM, OLFM1, ORM1, PEPD, PI16, PON3, PROC, PROS1, PTPRG, PTPRJ, PVR, PZP, RBP4, SERPINA1, SERPINA4, SERPINA7, SERPINC1, SHBG, SPP2, SSC5D, TNXB, VTN

Column: Table_2.xlsx-Prot_unqiue_DEPs-Gene_Symbol
Caption: Click here for additional data file
Genes (111): A2M, ABI3BP, ACTB, ADA2, ADAMTSL4, ADGRF5, ADGRG6, AGT, AHSG, ALDOA, ANG, ANPEP, APCS, APOA2, APOB, APOF, APOH, ATRN, AZGP1, B3GNT2, BST1, BTD, C1QA, C1QB, C1QC, C1RL, C2, C4BPA, C6, C7, C8G, CALR, CD14, CD163, CD44, CFHR3, CFHR5, CHL1, CLEC3B, CNDP1, COL6A1, COL6A3, CPN2, CTBS, DAG1, EFEMP1, F10, F13A1, F13B, F2, F9, FBLN1, FETUB, FTL, GAPDH, GGH, GP1BA, GPLD1, GPX3, GSN, H6PD, HSPA5, HSPG2, ICAM1, IGF1, IGF2, IGFALS, IGFBP3, IGFBP7, IL1RAP, ITGB1, ITIH1, ITIH3, JCHAIN, KLKB1, LCAT, LCP1, LDHB, LGALS3BP, MAN2A1, MCAM, MINPP1, OLFM1, ORM1, PEPD, PI16, PKHD1L1, PON3, PRCP, PROC, PROS1, PROZ, PTPRG, PTPRJ, PVR, PZP, RBP4, SERPINA1, SERPINA10, SERPINA3, SERPINA4, SERPINA7, SERPINC1, SHBG, SOD3, SPP2, SSC5D, TGFBI, TIE1, TNXB, VTN

Column: Table_2.xlsx-Prot_common_DEPs-Gene_Symbol
Caption: Click here for additional data file
Genes (20): APOA2, CD163, CNDP1, CPN2, F10, GAPDH, GP1BA, HSPA5, IGF2, IGFALS, LCAT, LCP1, LDHB, MAN2A1, MCAM, PROC, PROS1, PTPRJ, PVR, SERPINA4
